Paper: PMC9814131
Gene lists read by software from the paper's tables and supplementary files (Rummagene). Names were converted to human gene symbols, whatever the organism studied; row order is not kept.

Column: 41416_2022_Article_2021.nxml--Marker
Caption: mutation was screened out as having a significant relationship with the treatment response (Table **2**)  Univariate analysis of genetic alterations and response to pyrotinib combined with trastuzumab (HP) treatmentPIK3CAWild typeMutantTP53ERBB2NF1NBNATRXMYCNeutralAmplificationCDK12CCND1ZNF217
Genes (10): ATRX CCND1 CDK12 ERBB2 MYC NBN NF1 PIK3CA TP53 ZNF217
